Paper: PMC12055990
Gene lists read by software from the paper's tables and supplementary files (Rummagene). Names were converted to human gene symbols, whatever the organism studied; row order is not kept.

Column: 41419_2025_7685_MOESM1_ESM.docx-1-Name
Genes (5): CD44, CD86, PTPRC, CD163, PROM1
